Paper: PMC6526155
Gene lists read by software from the paper's tables and supplementary files (Rummagene). Names were converted to human gene symbols, whatever the organism studied; row order is not kept.

Column: WJG-25-2177.nxml--Gene
Caption: already been used in diseases such as sickle cell, beta-thalassemia or HIV resistant human embryos[**1**]  Genes to target for optimal impact using CRISPRNOD2 [42]IRGMLRRK2ATG5ATG16L1[42]GatmECM1CDH1LAMB1HNF4AGNA12IL10CARD9/15CCR6IL2RAMST1TNFSF15RELSTAT3IL23R[42]IL12BFUT2
Genes (17): ATG5, CCR6, CDH1, ECM1, FUT2, GNA12, HNF4A, IL10, IL12B, IL2RA, IRGM, LAMB1, LRRK2, MST1, REL, STAT3, TNFSF15
